Source: Rummagene, which extracts columns of genes from supplementary tables. Genes are given as human symbols even where the study used another organism, and not in the table's order.

Genes (11): CDKN1A, CXCR4, DAPK2, DIRAS3, HSP90AB1, IFNG, ITGA3, PRKCD, PTK6, TNFSF10, TP53INP2
Column: ijgm-14-7783.nxml--Gene_Names
Caption: the expression values of 232 ARGs. A total of 11 DEARGs were identified (see **Table 2**)  The DEARGs of Merged Data of 611 DEGs and 232 ARGs with the Use of Criteria of Log2 (Fold Change) >0.5 and P <0.05CDKN1ACXCR4DAPK2DIRAS3HSP90AB1IFNGITGA3PRKCDPTK6TNFSF10TP53INP2

Paper: PMC8580288
